Paper: PMC3287826
Source: Rummagene, which extracts columns of genes from supplementary tables. Genes are given as human symbols even where the study used another organism, and not in the table's order.

Column: 1753-6561-5-S9-S103.nxml--All_SNPs_nonsynonymous_and_synonymous
Caption: were not detected in the combined sample. All these associations were false-positive results. Tables **4**  Power to detect causal genes (out of 35 genes) in the GAW17 simulation models using the combined sampleGenePTK2FLT1KDRVNN1
Genes (8): OGA, NF2, PIK3R1, FLT1, PTGIS, CYSLTR2, UGT1A1, PTPN11

Column: 1753-6561-5-S9-S103.nxml--Africans
Genes (6): FER, OR8J3, FNDC3A, CYSLTR2, PTPN11, NTRK1

Column: 1753-6561-5-S9-S103.nxml--Unnamed_3
Genes (5): CLPTM1, CCNH, GDNF, OR13A1, CYP17A1

Column: 1753-6561-5-S9-S103.nxml--Unnamed_6
Genes (6): LRRC20, IL4I1, CHEK1, NF2, SPINK2, DENND2B
